Paper: PMC6775117
Source: Rummagene, which extracts columns of genes from supplementary tables. Genes are given as human symbols even where the study used another organism, and not in the table's order.

Column: 41598_2019_Article_50794.nxml--Symbol
Caption: SP-regulating genes. In particular, little is known about their functions related to cancer (Table **1**)  Gene lists detected by functional genomics screenMSL3ZNF691VPS45ITGB3BPTLE2ZNF498
Genes (6): ITGB3BP, MSL3, TLE2, VPS45, ZNF691, ZSCAN25
